Paper: PMC4632715
Gene lists read by software from the paper's tables and supplementary files (Rummagene). Names were converted to human gene symbols, whatever the organism studied; row order is not kept.

Column: ijms-16-23587.nxml--Targets
Caption: which showed that these monobodies had IC50 values ranging between 6 and 52 nM (**Table 2**)  Output sequences and affinities of clones after affinity maturationELISACDC34COPS5MAP2K52C12SF3A1USP111A9
Genes (5): CDC34, COPS5, MAP2K5, SF3A1, USP11
